Paper: PMC11541093
Source: Rummagene, which extracts columns of genes from supplementary tables. Genes are given as human symbols even where the study used another organism, and not in the table's order.

Column: apem-2448186-093.nxml-Table_1-Classification
Genes (10): DUOXA2 FOXE1 IYD NKX2-1 PAX8 SLC26A4 SLC26A7 SLC5A5 TG TPO
